Paper: PMC3404741
Source: Rummagene, which extracts columns of genes from supplementary tables. Genes are given as human symbols even where the study used another organism, and not in the table's order.

Column: v1.xml-TABLE_1-Gene
Genes (11): AKT1, DDR2, EPHA2, FGFR1, MDM2, MET, PDGFRA, PIK3CA, PTEN, STK11, TP53

Column: v1.xml-TABLE_2-TARGET
Genes (5): AKT1, EPHA2, IGF1R, MET, PDGFRB
